Paper: PMC7206058
Source: Rummagene, which extracts columns of genes from supplementary tables. Genes are given as human symbols even where the study used another organism, and not in the table's order.

Column: 41467_2020_16103_MOESM5_ESM.xlsx-Koolen_de_Vries_DESeq2_DE-gene_names
Caption: of dBRD4 loss on endogenous NSL target genes. We undertook total RNA-seq experiments in S**2**  Supplementary Data 2
Genes (178): TMEM52B LGI4 MZT2A CALML6 COL4A5 FGF9 USP43 RAP1GAP MBOAT7 FHOD3 COL21A1 FBXL16 IQGAP2 PXDNL ANGPT2 PDE10A DTNA CLOCK SPON2 EPAS1 ERRFI1 CHCHD7 TSPAN11 VWCE TSPAN10 MORC2 PLEKHG5 HCN2 TNFRSF10D CCND2 PRIMA1 MTUS1 CD276 CYP2W1 TMEM54 MYL5 MYH2 FDXR BCL7B PRDM11 SESN3 METRNL TNFAIP8 KRT18 TMEM220 H2AC6 EDA2R MYH1 LRRC8E CLCA2 CLIC6 PDCD4 SGCA BRD7 POLR1A XKR6 TBC1D9B SUN2 CD96 SDC1 PAK4 CD36 PFKP SIGIRR THSD7A ZNF804A RAB33B TRIM7 FBN2 RIPOR3 MEX3B CLDN1 OLFM1 NMNAT2 SNAP25 F2R PDPN MCUB LAMA5 MGAT3 TCIM NPAS1 FASN IL33R EBF2 SCP2 TNFSF12 MALT1 PITPNM2 PLXNA2 RSPO2 PDZD4 EDNRA BEND7 TMPO PAPPA LAMB1 GALNT13 RASL10B HGF FIG4 PRUNE2 TGFA PTPRZ1 RGN SPP1 PTCHD4 SHMT1 LRIG1 WNT2 GRPR DLX1 OPCML BTG2 PLEK2 TDRD7 DPYSL2 ST6GALNAC5 RNASEH2B TNFRSF21 PLPPR4 B3GALNT1 PLAG1 H4C8 ST3GAL6 HLA-B ELAPOR2 GAREM1 L1CAM ETNK2 ATP23 PHLPP1 HEBP2 HGD KCNA4 TAGLN2 RHOB RGS5 LITAF ENPP6 SLC38A6 TMEM178B SMOC2 NOTCH3 SESN1 GSTM5 GRTP1 SV2A DLX2 ABHD5 SLC25A43 NEK10 SCUBE3 TSPYL2 ISYNA1 IGF2BP3 MMP16 PTHLH PLCG1 PCDH10 HLA-F EPB41L4A PARD6G CSAD DDIT4L PAX9 APBB1IP HLA-DPB1 PRSS35 GMPR FLT1 L3MBTL4 PIGO DIRAS3 RAB27B PDE4A NAGS TRIM67
